Paper: PMC12498547
Gene lists read by software from the paper's tables and supplementary files (Rummagene). Names were converted to human gene symbols, whatever the organism studied; row order is not kept.

Column: ioaf162.nxml-Table_1-Antibody
Genes (7): CD2 DDX4 PTPRC SOX9 STRA8 TEX14 ZBTB16
